Paper: PMC12818801
Source: Rummagene, which extracts columns of genes from supplementary tables. Genes are given as human symbols even where the study used another organism, and not in the table's order.

Column: KCBT_A_2615418_SM8572.docx-1-Gene_name
Genes (9): ATP1A2 BCL2 GAPDH MT-CO1 MT-CO2 NDUFA1 NDUFB8 SDHB UQCRC2
